Paper: PMC10297900
Gene lists read by software from the paper's tables and supplementary files (Rummagene). Names were converted to human gene symbols, whatever the organism studied; row order is not kept.

Column: genes-14-01283.pdf-1-Gene
Genes (10): MMP28 TNFAIP1 SLC13A2 SLC5A10 SLC9A9 PPARD IL1R1 IL18 IL18R1 TNFRSF10B
